Paper: PMC9223359
Gene lists read by software from the paper's tables and supplementary files (Rummagene). Names were converted to human gene symbols, whatever the organism studied; row order is not kept.

Column: ijerph-19-07182.nxml--Index
Caption: water function zone. The specific scoring criteria for riverine health indicators are presented in **Table 2**  The scoring criteria for riverine health indicators1.0C1C2C3C4C5C6C7C8C9C10C11C12C13C14C15C16
Genes (10): C5 C9 PLAC8 C7 C4A C2 C12orf57 C6 C3 SUPT20H
